Paper: PMC13771267
Gene lists read by software from the paper's tables and supplementary files (Rummagene). Names were converted to human gene symbols, whatever the organism studied; row order is not kept.

Column: DataSheet1.pdf-2-CD19
Genes (13): CD47, PTPRC, CD36, CCR3, CD38, CCR2, SELL, CEACAM8, ENTPD1, NCAM1, IL3RA, CD86, CD163
